Paper: PMC9676364
Gene lists read by software from the paper's tables and supplementary files (Rummagene). Names were converted to human gene symbols, whatever the organism studied; row order is not kept.

Column: fneur-13-1013903.nxml--Unnamed_0
Caption: phenotypes in detail in terms of pathogenesis, clinical features, ancillary tests, and precise treatment (**Table 1**)  Summary of SLC genotypes associated with DEE and their clinical featuresSLC1A2SLC2A1SLC6A1SLC12A5SLC13A5SLC25A12SLC25A22SLC35A2SLC38A3
Genes (9): SLC25A22, SLC25A12, SLC12A5, SLC13A5, SLC35A2, SLC38A3, SLC2A1, SLC1A2, SLC6A1
